Paper: PMC3935819
Source: Rummagene, which extracts columns of genes from supplementary tables. Genes are given as human symbols even where the study used another organism, and not in the table's order.

Column: NIHMS543889-supplement-6.xlsx-Sheet1-Table_S6_Genes_whose_expression_levels_changed_significantly_following_ADAR1_knockdown_in_both_individuals_related_to_Figure_3
Caption: than the 10,412 editing sites identified from the mRNA samples of the same individuals (**Table S5**)
Genes (1096): FBLN5, IFI6, ADGRG1, CCDC191, SLC16A7, AGAP6, FAM53C, PNPLA6, IKZF3, PIM2, RAD52, POLR3H, EEA1, ZNF189, VPS13D, BEX2, ATP8A1, SLC37A3, GET1, SLC46A3, ZNF438, LRRC8B, TP53BP1, SRPK1, ZBTB4, OSGIN2, LYAR, CSRNP1, ULK1, RGS13, NOL3, INTS2, ZNF613, TOPORS, GOLM2, ANKRD23, C16orf86, PCYT2, CAMKK1, SYP, HK1, LCE1B, SH2D3A, DTWD2, ARHGAP19, WDHD1, UHRF1, CCDC85B, C11orf68, RRM2B, CEP120, RIPOR1, MCRS1, CES4A, UGT8, MIMS1, KIF23, GIPR, DNAJC27, NCKAP5, POLA1, TROAP, ELP2, SMURF1, PPARD, WASHC1, ICAM5, LFNG, NCAPG, NUSAP1, EHBP1, MBNL3, PEX19, SLC4A8, SP3, PHTF2, N4BP2, ERCC6L, FBXL16, NRIP2, RAB9B, NLRP1, SNX7, DOP1A, TBKBP1, TNIP3, BTN3A2, ITPK1, SEMA4A, CPNE7, ZSCAN9, SMC4, SPIN4, CSAD, SGK3, AOC2, SACS, ALG13, MYNN, AP1G1, LPP, NECAP1, RFNG, GPRASP3, XIAP, TOP2A, CD68, CHST4, SPATC1, ELOVL6, CALCOCO1, STK39, CPD, LGALS3BP, TMPO, OSBPL7, ALPK1, ZBP1, H3C4, BCAR3, NRGN, SGO2, PHETA1, EEF1A2, ATAD2, VMA21, CASP3, YY1AP1, BAIAP2, TMEM184B, CSRNP2, PLEKHG7, HHLA2, NHSL3, INCA1, FAM193B, ZNF112, EEIG2, DNAJA4, HEY1, METTL25B, SLAIN1, AGBL2, SP4, GINS1, SLC26A1, ZNF274, H2AZ1, PLA2G4C, WDR81, SLC25A45, SLC39A8, HOPX, ANKS3, PPP1R37, FOXO3, DYRK2, TRIQK, DTX2, TRIM17, GBE1, ZNF804A, PCNP, MYADM, SIGLEC10, GAR1, ATP13A3, ZNF451, MDM4, EGR3, USP19, H3-5, ZSCAN26, TEPSIN, C19orf12, NEIL2, PICK1, DEPDC1B, PDE4A, NF2, ZNF611, SGO1, EIF4E, SCOC, LIPT1, CENPW, GADD45B, PCED1A, DMXL2, CDK14, C8orf58, NEURL3, F2R, TBL1X, PLXNC1, ZNF181, DTYMK, RBMS3, AGA, SKA2, PRKD2, ZNF16, RFC3, SORBS1, SEC31B, AURKA, DUT, PRKCZ, PARP3, ZNF778, BEND4, TMCC2, LSP1, CPT1B, TCF12, SLC51A, RAD51, RAB23, CABLES2, CASP9, ATP6V1D, TADA2A, TTC23, RALGPS1, RRM1, DCAF8, BNIP3L, LENG8, MAL, CASZ1, TMEM44, DIAPH3, MASTL, MAPK8IP3, VNN2, KIFC2, KCNAB3, KCTD15, ST3GAL3, GPNMB, MYH3, PQBP1, RNF145, ATG12, ZNF559, UBASH3A, RPH3AL, GCNT1, CIP2A, HMGN2, ANKRD46, PLK4, KIF15, SMCO2, CHPF, CDK2, DPYSL2, BANK1, ZNF692, YES1, MCM4, SUGP2, ACTG1, GSN, FABP5, NDRG3, PRMT2, MLH1, AGPAT5, CACYBP, FAM120C, COASY, ASCL1, NCAPG2, FGR, ARL5A, ACSF3, FAM3C, SRSF1, CCNB1, UBQLNL, ATF3, NUDT21, TTYH2, NDC1, LIMS1, S100A4, CLP1, GNAS, XAF1, TWSG1, APPL1, CTNNBIP1, CTNNAL1, TTC27, ZNF200, CMPK1, DHX58, GAB3, UNC5CL, NLGN3, TLCD5, TCAF1, NHLH1, API5, RBBP9, HSPA4L, INAFM1, STARD9, BLM, SPARC, TUBGCP6, EDA2R, OPA1, CKLF, C3orf18, NUP62CL, NEDD4L, RPS6KA3, ASL, TRAPPC5, H2AC6, ZC3H12D, OR2B6, TEX14, ELOVL7, TAF9, ZNF623, NPW, RELT, HELZ, PTMA, SASS6, TMEM116, HYKK, CLCN2, LOXL2, PI4K2B, PABPC1L, ZNF620, FAM3A, CDKN3, ZMYM3, ZNF408, DENND5A, LRRC8D, C11orf65, C18orf54, DSC3, RPS24, GLUL, BBC3, APLP2, WDR76, ERICH5, PARP8, GINS2, ZSWIM1, KBTBD8, ARHGAP11A, NIF3L1, ZNF133, CENPE, KRABD2, CACNB4, RP2, COPS3, NEK8, ITPRIPL2, WASF1, ZNF577, C6orf52, TESPA1, DHRS2, PLA2G6, LIN54, CD69, CCNT2, FZD3, WHR1, UCP3, TRIM2, FKBP5, DCP2, RCAN1, WDR27, DENND10, HNRNPH3, RPS27, RPSA2, PLEKHM1, ZBED1, OGDHL, DUOX1, GFI1, VLDLR, SMPD3, P4HA2, ZBTB48, SLC23A1, OSGIN1, SH2D5, PYHIN1, LEMD2, GAD1, NDRG4, SCD, POU2F2, AHI1, GLO1, ATP6V0C, CHKB, RPS17, POP1, TYMS, GUK1, ZNF585B, PLK1, CD96, PLA1A, POGLUT3, SPNS1, ST3GAL1, ADA2, AK3, CDC6, EFNA1, ZNF251, ANO9, ASPM, ADAR, HDAC2, TMEM170B, SLC6A6, ZNF28, PEF1, C12orf75, PCBP4, ATRIP, CES5A, CD59, ACY1, GPATCH11, TBCEL, FOXO4, RAD51AP1, CAMK2G, HMGB2, TATDN3, NCALD, SKA1, SEPTIN3, GTF2IRD1, COQ2, ST7L, TMEM144, H2AC20, ZYX, ZNF100, LETMD1, DYRK1B, SEMA5A, CHAC1, ARMCX5, CRLS1, C4BPB, KCNMA1, CD164, ARRDC2, AJUBA, INAVA, SLC39A10, TRMT10A, C9orf40, TMED7, CAMKK2, IL6R, DMPK, HCN2, SLCO2B1, TAGLN, CDC20, TRAF3IP2, PRXL2B, LLGL2, B3GALNT1, ISG15, PIMREG, MFGE8, IRAK3, TMEM51, ELFN1, GART, ZNF513, KBTBD4, ENPP4, SMARCAD1, CMPK2, YAF2, MBD6, UBE2T, APBB3, PPP2R5A, BRD9, PLAGL1, PPP1R21, WDR88, IRAK4, SYNGAP1, FCHO1, DNAH1, ITIH4, TPM2, IL3RA, LILRB3, SC5D, CDK1, EGR1, GPATCH8, TMX1, NCKAP1, PCCA, DAG1, RSPRY1, AGER, ARID5A, CLPTM1, KIF20B, NF1, SKP2, ZNF493, EIF4EBP2, IREB2, RETREG1, ANKRD9, ZFAND6, TPBG, MAD2L1, MTMR3, TIPRL, MAN2C1, SAXO4, AGL, WWC3, NIPSNAP3A, ZNF519, CHN1, KIF18A, NCAPH, PRKACB, MICA, ERMN, HSD17B12, FSD1L, MAP3K20, SH2D2A, MELK, CYB561D1, TAF1D, AMN1, TPX2, ADK, KANK2, DTL, CKAP2L, FLNB, UBE2C, DLGAP5, NAT1, ZNF587, KCNIP2, PPP1R12A, FCGR2B, TTC21A, ZFAND4, ASF1B, NEIL1, ADGRE2, WDR17, CYREN, CENPU, TNIP2, SIGIRR, ECI2, ORC1, H2BC17, E4F1, CASQ1, EPDR1, EIF4ENIF1, ARHGEF25, STK24, E2F5, NRN1L, PKIA, SETD7, PDE8A, SYT5, PLXNA3, PTP4A2, NEDD4, STK26, MIDEAS, NET1, RSAD2, FAM186B, FAM53A, ZSCAN18, PLD2, SACK1D, ING4, SLC45A3, C5orf24, TBC1D17, HMMR, PCDHGB3, SERPINA1, GATD1, TMTC4, PGGHG, ITGAV, LARP4, PDHA1, OASL, OSGEP, GXYLT1, SSX2IP, GUCY1A1, PIK3R5, ABCA12, VDAC2, ARPC2, FNBP1L, GGH, PANK1, PILRB, DSTYK, LRRC27, SMAD5, ZFP64, CLDND2, SCAMP1, MYRF, KCNAB1, KLHL8, TTK, MZF1, SRSF3, COL1A1, IRGM, MINK1, ANP32E, HMGB1, PIGR, MIIP, MED22, RNF14, ICAM4, NKIRAS2, GATA3, KIF11, HIVEP3, BLCAP, ECT2, SLC25A25, LTBP4, ARID4B, TGIF1, NFATC1, KLF4, GPRC5C, RPRD1A, MYEF2, TMEM167A, GSTO2, COXFA4L3, LRP12, ACP5, KCP, ZNF557, FANCI, CIMAP1B, GHRL, PRLR, YJU2B, SLC7A7, SLC25A30, BAG5, CAPN3, STRN4, SLC16A10, HDAC10, LYSMD2, AMD1, UPRT, ZNF491, ARHGEF9, POC1A, CEP55, LDHA, PPARA, RASGRP2, STX1A, JMJD7-PLA2G4B, CBLN3, CDC25C, VEGFA, UBE2V2, CENPH, GTF2B, PRRG2, TMEM237, BMF, CBX3, MAGI3, FOXA2, REEP1, ECE1, ANKRD11, ITIH1, TAF1C, PTBP3, TSPAN4, CAMSAP3, POU2F1, MTFR1L, KCNK12, USP1, UBE2H, ZFYVE16, DEK, PLCD1, SCNN1G, PDCD2, TRIM62, THRA, ACBD4, ATP6V1C1, SPG21, KIZ, GIPC1, NPR2, SUB1, TRIM23, FADS1, GSDMB, IPO7, C6orf163, SHCBP1, PACSIN3, PRC1, COL18A1, C1orf162, AKAP3, DEF8, CCT6B, EXT2, ZNF326, APH1B, ZNF24, ZNF566, C4orf46, HILPDA, PEX26, PHF7, PPP1R15A, RBCK1, NEK1, ATP11C, PTCH1, CFP, ANKRD10, EDN1, RHBDF2, PHKB, UBE3A, CHORDC1, ZNF621, BCAT1, MYBL1, KIF14, XKR6, KATNAL2, PRAME, CRYM, CYB5A, TMEM106C, FAM219A, IFITM3, HHAT, TK1, PIGQ, ZNF655, IFIT3, ABCA2, AK4, DOHH, NFAT5, RREB1, FBXO43, SMC2, ERC1, SLC12A8, TCP11L1, MARVELD1, CLSPN, ZNF419, TNFAIP6, DICER1, GOLGA8B, CBFB, ZNF580, RGL2, TRIM56, PORCN, WFS1, MTMR6, HAT1, DBNDD1, APTX, PATL2, HMGCS1, PBK, MAK, MINDY1, ARFIP1, ZNF233, MYO3B, MYCBP, RPS28, IFI27, STX2, PLOD2, BANP, PUS1, UTP4, MTERF2, ERO1A, CCDC88C, LEPROTL1, EVC2, FAM221A, TNFSF4, RANBP1, RETREG3, EXOC4, MCM10, MERTK, MTF2, CEP152, RASSF1, PIF1, MMS22L, CDCA2, ANKRD54, DONSON, TFDP2, C3orf52, NIPAL4, SLC27A1, HIC1, ADAM15, ZNF674, GIGYF1, MSANTD3, ACADVL, METTL21A, CCL25, ABTB1, L2HGDH, ZNF610, GALC, USP20, HAUS2, PARPBP, RFC5, CLGN, KLHDC9, SLC26A11, RIMKLA, GPR155, RB1CC1, MORF4L2, FAM111B, SMAD1, IL12B, CTDSPL2, BUB1B, URI1, SYNM, PHF1, H2AX, ARFGEF1, FNDC3B, MOB1B, PPP1R3F, SRSF10, CCND1, SMAD3, DDAH1, CLDN15, RPL7, BIRC5, NEK2, CORO1B, FIGNL1, PMS2, GNB4, MYLK, TRIP13, CLIC5, ZNF837, TMEM65, ZSCAN31, SLC25A14, ILDR1, ZNF805, CHRNA6, CFAP44, ESCO2, PIK3IP1, RBM39, ZFYVE27, IKBKB, PRR11, EPHB4, ZNF575, CCDC66, CCDC136, ATF7, CENPM, DENND2B, SNAPC2, KIAA0319L, SEC14L1, RABL2A, CYB5D2, MAFF, TMEM238, PON2, RNF41, ZNF568, UBE2E3, DNM1L, DDHD2, UBE2S, NUCKS1, HMOX1, NIBAN3, TBC1D7, PRR5, IRF7, PPFIBP1, IDNK, KLC2, ST3GAL5, ATG10, MINDY2, NACA2, SUMO2, AP1AR, FKTN, KIFC1, JUP, ACKR1, MAVS, ZNF771, SRP9, MRM1, ITSN2, ERMAP, PIGN, SLCO4C1, IKBKE, DSCC1, TOX2, TNK2, STMN1, CES3, CBR4, BTLA, MAPK8IP2, HNF1B, CLIC4, BRMS1L, CRCP, DMD, RSPH1, CCDC39, HMGN1, H1-0, BUB1, CD47, KDM6B, KIF2A, ZP3, LRRC58, KIF16B, CDK16, TRIM66, H3-3A, FBXO32, SLC30A7, NHLRC3, HSBP1, KPNA2, CAMK4, SLC38A6, ACSL4, TMUB2, ABCC10, ZNF678, WASHC5, HPS3, CPEB1, ST6GAL1, HOOK2, SLC39A13, RRAS2, ALDH4A1, DPP3, FGFR1, CCNA2, RRM2, PCNA, PABIR2, GDAP1, CAVIN3, CDCA8, GPN1, DUSP6, UHMK1, TBC1D9, CALHM3, DLAT, CENPI, FGD3, IFIT2, SIRT1, PCLAF, KAT6A, STYX, GRSF1, MAPKAPK3, SMARCC2, LMNB1, LETM2, ISG20, DEPDC1, ZNF260, CCNB2, IFIT1, EXO1, RBBP8, RFK, TXLNB, NUDT1, QPCTL, AGAP1, MPG, ZNF266, IFFO1, ANLN, UBXN2B, ARHGEF1, ASIC3, DNA2, ZC3H6, GOLM1, SEPTIN8, FKBP1B, ZNF605, CDHR5, MORN4, SH2B1, PRSS27, MYB, CHEK1, SPC25, WNT11, SLC12A6, H4C8, NEURL4, CEP83, TMEM160, JAKMIP1, AMZ2, ITGB1, CDK6, GALNT1, PHF6, CMIP, KIF4A, ZNF430, RASD1, ZNF367

Column: NIHMS543889-supplement-4.xls-Sheet2-Unnamed_2
Caption: of the other 11 types of RDDs decreased by the same extent (Figure 3D; **Table S3**)
Genes (393): HLA-DOA, ZNF850, SLC20A2, OTUD7B, AHR, ARHGAP26, PEX13, FAM20B, ZNF710, ARPIN-AP3S2, INPP5B, TMPO, NIF3L1, DESI1, KIAA1143, PAICS, PHACTR4, AP1S3, KIF3A, CORO1C, ZNF343, CD22, HP1BP3, TMT1A, METTL2A, ZNF329, PHAX, GINS1, COX7B, FAM168B, TNFRSF9, GTPBP10, STX2, ZYG11B, UGGT1, GATC, TARDBP, TRMT10B, CAMK1D, CERT1, CGAS, ZNF440, MATR3, CARD8, PRRG4, PLCXD1, SLC12A6, KXD1, COPS2, EIF2S3, GM2A, ADAM19, MREG, SYNRG, CTSB, APC2, L2HGDH, TROAP, HCLS1, PRR11, XIAP, GGA2, PLEKHA2, SPRYD7, NMNAT1, MFSD11, NFKBID, H2AZ2, GNB1, GNPNAT1, ANKH, METTL16, TAF8, PIK3CD, ERCC4, HERPUD2, LYRM7, HSH2D, ST8SIA4, MCUR1, HINT1, RPL30, PPIA, MTCL2, METTL6, ZSCAN30, DCTN5, MIS12, PILRA, IL12RB1, RPL28, RPA1, ZNF264, ZNF621, MAP4K1, LYRM2, IL21R, FBXL20, ZNF43, DCLRE1C, ZNF397, GJC1, RBM8A, FAM184B, SNX25, GSK3A, HYCC2, RIGI, ATM, MDM2, ACOX1, SLC26A2, ZNF696, TCTA, SLC17A5, SCARB1, C11orf58, GSR, PEX26, ZDHHC20, CTSC, F11R, MAPK1IP1L, N4BP2L2, MFN1, RAB2B, CD70, SBF2, OPA3, NXPE3, PML, MRI1, SPATA24, DCAF16, SNX5, MX1, SNX22, LEPROT, DNAJC24, BIRC6, CENPN, ZNHIT6, GOLGA3, GCFC2, POLH, TMEM192, EXOG, HEATR3, ATG14, FLNB, TCAIM, CCDC125, GBP4, NIBAN1, POLR1D, NDUFB1, MCM4, MTPAP, CDS2, UBXN2A, ATG12, SPCS2, GSK3B, XPNPEP3, ZNF714, TXNDC15, SLC25A45, ALOX12, SYT11, HOOK3, MCOLN2, CCDC196, BBS1, MPRIP, HERPUD1, PRKCSH, METTL2B, MACC1, SLC35D4, RPS9, SOD2, SKA1, ZNF320, GSTCD, MBD3, GLIPR1, SLC35E2B, NMRAL1, RBSN, PINK1, PIK3R1, CDK11B, LIMD1, TRIM65, TIPE1, DPY19L4, SYNJ2BP-COX16, PACS2, ZBTB24, VEZF1, APOOL, TIMMDC1, HAUS2, CASP10, RSL1D1, C21orf58, TOP3A, NOL9, LY75-CD302, APOBEC3F, SRFBP1, FOXRED2, KAT8, SMYD4, AGMAT, PSME3IP1, APBA3, FCER2, CLN8, GFOD2, NICN1, GATD1, MED18, C6orf62, CLDN14, SSR1, AAK1, TAF1, CDC27, H6PD, LUC7L2, SLC35E1, JRK, RAD1, CRCP, ZNF526, KIF1C, MAP3K5, ZNF431, CHEK1, PGAM5, RPL13, CTSS, ANO9, NUP43, MDM4, ORAI2, APOL6, CEP104, SPN, FNBP1, TRIM59, RBM39, CCR8, UBXN7, PDP2, STX5, NUP98, MYH11, SPAG1, HLA-DRB1, ZNF345, KIAA0930, LAMP3, DTD2, SGTB, METTL8, RBM3, MAVS, SMIM14, BBOF1, GMEB1, TRMT2B, STEEP1, C1GALT1, KNL1, KLHL6, RINL, TMED5, SETD5, ZC3H12D, PGS1, CIBAR1, GIGYF2, PRKX, PIEZO1, ZNF708, P2RX5, NDE1, FDPS, ATOX1, CLEC2D, PURB, ERO1A, NOM1, ZNF587, COX18, ZNF562, EEF1D, HNRNPA1L2, CCNYL1, EFCAB10, RBBP9, ICMT, EEF2K, ZNF611, MYO9B, TEP1, CD6, AURKA, ZNF417, PHTF1, CFLAR, NDUFB7, RBBP4, PSMB2, PIP4K2B, CNPY2, TRAP1, FOCAD, ADAT1, FOXK1, MPHOSPH8, ANAPC16, VPS53, PLEKHG2, FCF1, RPS8, DEXI, INTS11, TFDP2, PPP2R1B, PPIL3, GFPT1, DHFR2, IL17RB, KLHL27, QPCTL, FBXL18, RIC8B, GNL3L, APOL1, VHL, MRPS16, WDR4, FADS2, CWF19L1, ANKS1B, SHPK, NPRL3, SRP9, MX2, MTDH, IVD, ZNF529, NIN, CLEC17A, CTH, C17orf75, DDX52, HAPSTR1, RPL27A, OSTM1, DENR, KCND2, HLA-DQB1, DMAC2L, BECN1, VTI1A, FAABTP, DENND6A, APAF1, GRK3, CEP89, APOBEC3D, ATXN3, KHDC1, PGPEP1, MRPL30, GINS4, LRRC57, AUH, HM13, RFLNB, BORCS8-MEF2B, BKGD, GBE1, WARS1, VPS4A, DHFR, SPAG9, GTF2I, DFFA

Column: NIHMS543889-supplement-2.xls-TableS1_pooledRDD-Unnamed_2
Caption: sample. At least 80% of the sequence reads mapped to the reference genome sequence (**Table S1**)
Genes (1291): NIT1, PFAS, ZCCHC7, ZNF527, RNF149, ZNF234, C8orf44-SGK3, DHTKD1, ERAP1, KIAA0586, HNRNPA1L2, DICER1, LCP1, DNM2, ANAPC5, CENPL, PEX26, SH3BP2, PUS1, RACK1, ZNF529, PHB2, PRR11, SYT11, GNB1, SUB1, GATD1, AHRR, MTDH, ZNF621, OPA3, OAS3, TMEM192, MPI, NFATC2IP, TMEM97, MCOLN2, TMED5, SHPK, TAF15, TMEM116, TRAF5, ALOX5, AZIN1, ZNF276, LRRC57, BAZ1B, AGBL3, BRWD1, MIS18BP1, TRAF1, FBXW4, ZNF577, C1RL, ZNF440, TARDBP, DIS3, RPS23, MIA2, COPE, ZNF850, PDE7A, GJC1, SPATS2, FAAH2, RIC8B, SSBP1, FNBP1, ST6GAL1, KLF9, ZNF138, GNE, MCUR1, CD22, NOL9, ZBTB24, XPOT, DPY19L4, DDX46, TAF8, HAX1, NUP42, METTL23, ATN1, ZRANB1, TPT1, ATXN3, ZNF77, SNX25, WASF2, SLC17A5, HSPD1, SUPT7L, C2orf68, NIN, RPS18, NAP1L1, RBSN, SAMD5, THAP5, PCOLCE2, TAF1, C22orf39, DNM1L, RBM27, SNRPG, ARID3A, HSPA6, IVD, ZNF268, RABGGTB, PECR, L2HGDH, IL40, GLS, GPBP1L1, PLEKHM1, ARHGEF11, PDHA1, SFXN1, THEM4, MYOT, MRPL30, RALGAPA2, DTWD2, H6PD, IGSF8, RPS13, CDIN1, GOLGA3, PINK1, TSG101, GRHPR, ACIN1, CCDC125, SMARCA4, FOXK2, KTN1, ASB2, NDUFC2-KCTD14, SCPEP1, PTPN22, NT5DC1, NPRL3, NAPA, CBFB, LRRC75A, CCDC18, SRPK1, HLA-A, ANKIB1, API5, CDC16, TNRC6B, GRINA, CTSS, RPSA, SRPRA, P2RX5, EMC8, CD40, SPCS3, POLR1E, NR1H2, PTTG1IP, RNF213, GNL3L, NXPE3, CALR, FLNB, TMSB4X, TEX11, GINS4, BUB1B, KMT2E, ZNF43, DRAM1, BCAS4, ZNF696, RNPS1, WDR4, ZNF28, UGGT1, C22orf23, GEM, EMB, ORC6, APOBEC3G, C21orf58, CLNS1A, TMEM128, MIS12, PSPH, LONP1, XRCC2, PHTF1, PCLAF, TRUB2, C15orf40, TANGO2, KDM5C, CYB5D2, RER1, MRPL52, CLN8, BBS1, KNL1, POLG2, C1GALT1, ZNF626, SPN, CFAP97, TTL, SPATA24, MAP7D3, SSTR2, ARPC3, USP22, CALHM2, ZBTB1, GMFG, C17orf75, STK4, CENPN, SUPT6H, GM2A, MORF4L1, TFDP2, NIPA2, SBF2, MANBA, APOL6, ORAI2, MMACHC, SP140, ADAT1, VPS4A, ZYG11B, CD6, INSIG2, ATP9B, FAM120B, ZNF407, MMS22L, DENND3, KIF1C, DMTF1, FCER2, MTR, NFAM1, CDC27, OSBP, DHODH, SFXN2, HSPA1B, MREG, SEC62, HVCN1, TINF2, CWF19L1, RPS9, HCLS1, FAM184B, PIEZO1, PDE6A, MLEC, CASP10, SCD, ENTREP2, ESYT2, PXMP4, ZNF83, SECISBP2L, NDUFA7, ZNF765, HIVEP1, PPHLN1, GSK3B, ARPIN-AP3S2, UBXN2A, AHR, RPL36A-HNRNPH2, AUH, STX5, NOLC1, P2RY11, PALM2AKAP2, CASP8, STEEP1, MCM4, NPM1, MICAL3, TLK1, RFWD3, SAMHD1, ZNF526, CDAN1, ZNF551, OSGEP, FBXW8, HLA-DRB5, KRR1, SMIM14, SELENOP, POLR3B, TRAF3, COX7B, RRM1, UNC45B, WARS1, NIBAN1, KRIT1, MOB3A, TIMMDC1, CIBAR1, CLP1, PDLIM5, UBE3C, EBI3, DCTN5, ATP5MC2, IPO8, CCT4, ADD1, NUP210L, ZNF235, ZKSCAN7, SNX5, TRAM1L1, NCF1, LRIG2, RPS10-NUDT3, DDX19A, RAB5A, PRPF40A, TLN1, KCNAB2, RTCA, MALT1, TIMM50, PARP11, CTDSP1, CENPI, GBP4, RAPGEF1, CCT8, MDFIC, ZBTB25, NIF3L1, USP4, EIF2S3, CMC2, PGS1, DESI1, WDCP, ZNF589, MX1, ZNF655, SOD2, FOXK1, VPS53, CENATAC, ZNF397, GSR, CORO1C, MGLL, TMEM120B, TBC1D8, CRCP, SLC38A10, OTUD7B, QPCTL, POLA2, GPN2, CDK13, MGA, POLH, ZNF141, C16orf96, INTS11, TEC, PDP2, ATP5PO, TPMT, MYO9A, PMS1, FAM13B, AARS1, SLC25A53, METTL4, ANXA4, EIF2B1, PIK3R1, IL21R, KCNJ14, ZNF217, HLA-DMB, HLA-DOA, SERPINB9, KLHL27, FBXO4, PAWR, ANKH, RNF4, XKR6, PPIA, ZNF275, RHOT1, PPP2R1B, INIP, MYO1C, PSME3IP1, TPRKB, PLEK, RPS25, MCPH1, CLDN14, TERF2, ECHDC2, CYP20A1, STAT3, VNN2, CDK11B, IARS1, SLC12A9, GPCPD1, TUFM, FAM168B, LIMD1, PSMA5, CLEC2D, HEATR5A, RIGI, FAM3C, DENND6A, NARF, ARHGAP26, POLR1B, GPR153, CBX5, UBA7, CDKL3, EXOG, ZBTB33, GTPBP10, COX15, DDX55, NMRAL1, EPS15, PTGR2, MEF2C, DUSP18, SETD5, RNF145, APBA3, CD99L2, CCAR1, TMEM165, CACFD1, SPG7, ADAM19, RFC2, SLC12A6, PSMD3, MFSD11, TCTA, UGCG, CCND2, SRP54, SLC66A1, RPL13, CENPH, SPTLC1, HEATR3, HSDL1, RPP14, CHTOP, GGA1, EML2, CBR4, PLEKHG2, STT3A, MIER1, GNPNAT1, ERCC6, GMEB2, ANKDD1A, GPI, CATSPER2, ZBED8L, AP1S3, HLA-E, HERC2, WDR11, SF3B3, ZNF148, LTAP1, NUP98, SV2C, ATP5MJ, MTRFR, TNKS, TRMT10B, STX17, WAC, RSRC2, CDIP1, CTSB, WAS, C6orf62, DAZAP1, IL12RB1, TGOLN2, GRK3, ARFGAP2, BORCS8-MEF2B, HAUS2, TNIP1, NAP1L4, SLC25A45, PFKFB4, SIMC1, PEX2, PPIH, LEPROT, POLR2D, SNTB2, PABPC3, SMARCD2, RPA1, EPB41, LAMP3, SELENOT, FBXL18, GRK2, NOP58, ZNF708, ATG14, AP5S1, USP15, OGFOD3, NUBPL, MEF2A, HAPSTR1, CA5B, ITPR1, IL15, ALKBH4, ATOX1, USP47, TMED4, COPS2, MBP, TSPAN12, CHFR, TRIM66, CEP104, ORC1, PARP15, LY9, TRIM65, TRMT2B, ZNF776, TMEM222, NPNT, KHDRBS3, RAB12, LYRM2, FLAD1, CDH3, ZNF761, HERPUD1, KCTD10, DDT, CHMP4A, FLCN, KDM4C, ANKRD26, RNF125, NDUFB7, GATC, RBBP8, ZC3H12D, LPCAT1, TEP1, CNN2, IST1, SLC35E2B, SART3, POLR1D, HINT1, G3BP1, RALBP1, SLC30A9, EIF2AK4, ANXA9, WSB1, PPARA, SLC20A2, MYH11, NR3C1, MDN1, SSR3, KLHL6, CEP89, CFAP418, ARFGAP3, CNGB3, SIGMAR1, LIMS1, MAPK1, GRB14, R3HDM1, VTI1A, PEX6, VPS33A, CCL28, ANKS1B, EXD3, FRK, MBD3, C11orf58, CELF2, TRAP1, TRIM56, BEX5, ARPC1A, MRPS10, FXN, CFAP126, ZBTB38, TCAIM, LACTB, PIK3CD, P2RY8, APOBEC3D, USP35, RBCK1, RXYLT1, GHR, OSTM1, GBE1, S100PBP, APBB1IP, CD164, VCPIP1, SANBR, KHDC1, PML, HNRNPL, PCNX1, PDZD2, TRIM5, ZC3HAV1, CCR8, CIAPIN1, ARL14EP, SGTB, ZNF710, LY75-CD302, AURKA, MRI1, DBT, SLC26A2, TOGARAM1, LAMTOR4, UBXN7, LIN7A, CLCC1, MELTF, SKP2, PBX2, ERCC4, TRIR, SSR1, ATMIN, SYNRG, TP73, NOM1, GABRB3, SNX22, TCFL5, NME3, EHD4, GSPT2, GTF2I, TDRKH, NAA20, IL6ST, ZNF623, TSLIG1, SON, TIPE1, DDOST, LSM7, FCF1, DHFR, SMG6, NAAA, APPBP2, METTL6, PCGF3, RMDN1, WDR6, BLOC1S6, ESAM, GSK3A, ZNF345, RBM5, ITGB3, MPRIP, SLC20A1, FAM227B, RAP1B, IL17RB, AAK1, SSH1, H2AZ2, BTBD7, KIF4B, CTSC, PHACTR4, PIP4K2B, HLA-C, C1orf52, CDC25A, RBM4, SLC25A23, HAUS4, FDPS, POLK, NLRP1, RNF207, ICE2, FAM120C, LAT2, PLCXD1, MPV17, MAPK1IP1L, GIGYF2, POLA1, RCC2, ZNF587, ENOSF1, EEF1AKMT2, PURB, BTLA, ERO1A, SLC43A1, AK3, SYNJ2BP-COX16, ZNF611, SCAF11, TP53INP1, TRAPPC4, SLC25A51, PUS7, IFNGR1, FOXRED2, MACC1, NDUFB1, RGS3, GINS1, ROCK2, RPL30, ABL2, SLC35F5, REEP5, GFOD2, CRHR1, KLC1, SRP19, KCND2, HM13, FBXO46, ACOX1, JAK3, PATJ, TRAF4, DMAC2L, SH3GL1, CCL22, FEM1C, GLIPR1, PLEKHA2, IL17RA, EEF2K, ZDHHC20, TANC1, MAN1B1, ASXL1, ZNF738, RPL27A, SLC35D4, SMYD4, PTER, RPL6, ICMT, PSMG2, NUDT12, ASB14, GRSF1, FYTTD1, LAMP2, CLEC17A, RBM3, TOP3A, TROAP, ATG12, MRTO4, CAMLG, PHC3, DENR, NMNAT1, PSMB2, HP1BP3, NGLY1, GPN3, TIFA, XIAP, PKNOX1, TRMT13, NELFE, RAB18, ATM, MND1, RNF168, IRF2BPL, PGAP2, SLC60A2, GCFC2, CERT1, COX18, GALNT18, PDCD5, PHAX, MYCBP2, CNTLN, VEZF1, KIAA1143, PIGN, BBOF1, IGF1, UPF3A, DTX3L, MATR3, METTL8, NOCT, GSTCD, PRXL2A, B4GALT2, GUSB, RPL3, ZNF417, BRCA2, ELP2, CFLAR, ANKRD10, RNF216, ANKRD33B, PPP1R12A, MVP, LONP2, TAPBP, PAICS, JRK, UQCRC2, BLK, TRPV2, CHD3, UBOX5, SLC35E1, CD300A, KIAA0930, DCLRE1C, KIF3A, MTCL2, RAB2B, ST8SIA4, ZNF343, MRPL19, CAMK4, GRAMD1B, PBX4, LZTS2, MFN1, BMPR2, CEP43, PAFAH1B1, SNX1, DNAJC21, DNAJC24, TDP2, C19orf12, IRAK4, SACK1D, DEXI, OGA, EIF4E, CPNE1, SRFBP1, PTEN, COPA, ZNF544, SLAMF7, PNO1, SAR1A, SPAG1, ANAPC16, RHOA, SLC25A32, RNF114, USP31, NAA16, CTC1, NFKBID, ETFDH, SLC35G2, ZNF552, RPL28, TAB2, EGR2, RABEP1, MYO1G, SNAPC1, CDS2, UBE2H, STAU1, FCHSD2, BICD1, CLTC, SLC3A2, WIPI1, RBBP9, SLC31A1, INPP5B, PGPEP1, CARD8, MDM4, CFL2, NUP43, ACADM, FOCAD, BNIP3, RFFL, RSKR, NAALADL2, LRRC28, MEAK7, MXI1, KATNAL1, CASP6, METTL16, MTAP, ZSWIM1, FRG1, TMEM150C, NUP205, HLA-DQB1, CAMK1D, ZHX2, APAF1, MSN, CWC27, SEC24A, RAB5B, TDP1, VPS41, ZNF559, BLCAP, RPS8, SOS1, SPRYD7, TNFRSF9, SIDT1, MYBPC2, CD47, SLC15A4, ABTB2, KCTD13, PDCD4, MTPAP, ZNF283, AMPD3, DTD2, EIF2S1, LMNB1, SGPP1, RNF19A, TCEANC2, PGAM5, UGGT2, ZNF639, PLPP5, FER, RELA, IFNAR2, ZNF264, YJU2B, SRGN, BNIP3L, ZNHIT6, HSH2D, PUM2, HLA-DRB1, PRRG4, IKZF3, MYO9B, AZI2, FCMR, RDX, KATNBL1, SUMF2, TMEM220, FKBP5, DHX36, APC2, ZNF737, RAB11FIP4, FCRL5, LYN, POU2AF1, MYO1E, CCDC196, RBX1, FBXL20, AIFM2, BIRC6, RPL34, XPNPEP3, ARPC2, PPP1R3E, CIZ1, MAP3K5, ARF3, GFPT1, ZNF615, ASMTL, MCMBP, METTL2B, SLC35E3, NACC1, ST6GALNAC4, TMEM41A, CLASP1, PEX13, ZNF468, CNPY2, RPS24, ARID1B, SENP7, PDCD7, NSUN4, ANO9, RAD51AP1, GNB4, MPHOSPH8, CRYZL1, EIF2A, METTL2A, PRRC2A, UBXN4, ADAMTS16, URGCP, CD70, UQCR11, MCM8, CBFA2T2, ZNF320, DHFR2, FAM20B, SRSF4, ILDR1, P4HA1, PSMA8, ANKHD1-EIF4EBP3, F11R, LNPK, RBM8A, SACS, SEC16A, CHEK1, SAMD9L, SMC4, CALCOCO2, UBE2B, TRIM59, OSGEPL1, PPP2R2D, ABHD2, AP4E1, RAB11FIP3, N4BP2L2, GPR132, DCAF16, SKA1, IFT46, STX2, SLC24A5, GK5, RFX7, CAP1, GAPDHS, RUFY2, GMEB1, EGR3, NUCB2, PHF2, SURF4, SFT2D1, FNDC3A, GSDMD, FAM120AOS, PSME4, TMEM131L, PHF7, CCDC88C, EXOSC2, EIF2B3, RBM48, MFSD12, GSPT1, DDB1, ZYG11A, ATF7IP2, ZNF222, KXD1, HOOK3, NPLOC4, PTP4A2, PFDN5, CGAS, RAD1, CCDC124, ZSCAN30, RBBP4, FAABTP, GGA2, APOOL, BECN1, CCNI, MLH3, RPL7L1, HFE, MLLT3, UBE2V1, NBEAL2, ZNF557, HADHB, TRPM7, SEC61A1, AGMAT, DHRSX, TBC1D22A, VOPP1, LUC7L2, RNASET2, SLC25A3, RBM39, SCARB1, RHOQ, PILRA, NPC2, UROS, IFNAR1, NDE1, ZNF431, MON2, RNF115, CCNYL1, RHNO1, CUL5, YTHDC1, SINHCAF, CPE, SREBF2, TTC7A, HERPUD2, LAMTOR3, EIF3K, EEA1, TYK2, YY1AP1, SLC25A39, SPECC1, PRKX, ZNF155, NICN1, TMT1A, CDC37, ALMS1, FADS2, SERBP1, ALOX12, TMOD3, TPD52, ARRDC1, TENT2, MIOS, KIF3B, APOL1, PRDM10, BKGD, SORBS3, NCOR2, OGG1, MCM3AP, COX7A2, NEK4, TTF2, NXPE4, LYRM7, TMPO, DNHD1, CLEC2L, RNF214, RINL, SRP9, PPP1CB, NASP, MX2, MDM2, ZNF329, SSU72, ZNF841, RFC3, SCAI, CTH, RAD51, EGR1, PPIL3, DCUN1D4, GNA12, VHL, APLP2, CASC3, PLIN2, VPS29, NT5C2, PEBP1, PACS2, PSMD2, SPCS2, SERTAD2, MRPS16, RSL1D1, ZNF714, MAVS, RIN3, ALDOC, CAPN15, EEF1D, SDE2, H2BC12, APOBEC3F, SLC44A1, SPG21, RASSF1, RFLNB, DAP3, HYCC2, ACP1, KAT8, PITRM1, ACTMAP, CILK1, DFFA, PLCG2, SEH1L, TXNDC15, HNRNPLL, TEX36, PTBP2, SPAG9, MED18, ATP13A1, ACAP2, ZNF562, CCDC97, DDX52, CCSER1, ARHGDIA, ANKLE2, EFCAB10, ZFP14, ORMDL1, IQCB1, HNRNPC, PRKCSH, EIF4EBP2, MAP4K1

Column: NIHMS543889-supplement-3.xls-Sheet1-Unnamed_2
Caption: RNA sequences were discordant from the corresponding DNA sequences in both individuals (Figure 1A; **Table S2**)
Genes (620): SDE2, UBOX5, DENR, VPS41, RPL13, BUB1B, TRUB2, SRSF4, SURF4, YJU2B, ATXN3, HAUS2, VPS53, HSPD1, SRP9, MPRIP, MALT1, SREBF2, TAF8, SEC61A1, SYNJ2BP-COX16, CARD8, SCD, PHAX, APOL6, ALOX12, SBF2, CASP6, SLC35D4, DHODH, TIMM50, PML, RBSN, SPCS2, SSR3, SPTLC1, F11R, ZNF264, RFWD3, RIGI, TP73, KIAA0930, LYRM7, CENPN, GGA2, DDOST, PSPH, VTI1A, METTL16, ZBTB24, CLEC17A, HOOK3, ZNF417, RAB11FIP3, PLEKHA2, EFCAB10, RPL30, MFSD12, H6PD, SGPP1, MTPAP, HEATR3, MCM8, NMRAL1, GSK3B, WAS, C1RL, S100PBP, GRHPR, GNL3L, MREG, ZNF440, KAT8, LONP2, JRK, ASB14, FADS2, RFLNB, INIP, APOL1, PPIL3, SLC35E3, ARPC3, ATOX1, NXPE3, CAMLG, SLC17A5, ANKDD1A, MCPH1, CD22, CLCC1, TLK1, MRTO4, TNIP1, PFAS, MAPK1IP1L, WSB1, ZNF43, IFNAR2, ZNF397, TCAIM, EXOG, TFDP2, PIEZO1, RPL36A-HNRNPH2, SF3B3, SSTR2, SLC25A51, HERPUD2, GSTCD, SHPK, GOLGA3, CENPL, MON2, FDPS, MORF4L1, BIRC6, APOBEC3D, UBE2H, AZIN1, ERO1A, SKA1, RHNO1, SFXN1, FOXRED2, IL15, NT5C2, FAABTP, ZNF529, RAB5A, NDUFB7, GLIPR1, GMEB1, ARPC1A, RASSF1, DTX3L, ZNF552, NIBAN1, CD40, HINT1, ATG12, C21orf58, DESI1, SPRYD7, AARS1, RBBP4, API5, OGA, COX7A2, UGGT2, ETFDH, MBD3, MCM4, AP5S1, CCDC18, UBE3C, TRIM65, CDIP1, NDUFC2-KCTD14, FCER2, SSH1, ZSCAN30, SLC20A2, PLIN2, TAF15, IL17RA, ATP5PO, MTDH, HERPUD1, CDS2, LUC7L2, GNB1, NIN, DBT, SMYD4, ORC1, CGAS, ANKHD1-EIF4EBP3, TRMT2B, ATP5MC2, ST8SIA4, KRIT1, TROAP, LYRM2, TIPE1, ORMDL1, CCDC97, MELTF, POLR2D, HAPSTR1, APOBEC3G, DDX19A, RPL27A, JAK3, KIAA1143, NPM1, FOCAD, TARDBP, EML2, C15orf40, SYNRG, OTUD7B, CBFB, SPECC1, DCLRE1C, PDCD7, MED18, EEF2K, PSME3IP1, SNX5, SNX25, LIN7A, CBFA2T2, PPIA, SLC3A2, COPS2, AP1S3, ICMT, CEP43, IL17RB, MX1, KXD1, ILDR1, CDC27, GBP4, ADAT1, RFC2, CRCP, SEC62, IFNAR1, ARHGAP26, SNX22, NUP98, DENND3, MATR3, PAICS, GCFC2, SLC26A2, TAPBP, ZNF611, ZNHIT6, SGTB, KHDC1, PHACTR4, KIF1C, TCFL5, DENND6A, ZNF345, ECHDC2, ATM, SLC60A2, WDR4, DPY19L4, MFN1, CCNYL1, NMNAT1, TNFRSF9, STX2, ANKIB1, TPRKB, TERF2, PCLAF, DEXI, METTL8, RBBP9, SLC12A6, CFAP126, SFT2D1, PRDM10, ORC6, PTEN, PINK1, MLEC, VNN2, CPNE1, TRIM5, ZCCHC7, VEZF1, CDK11B, BLCAP, PEX26, CERT1, ZNF710, FLCN, ARPIN-AP3S2, NIF3L1, BBOF1, TEP1, TRAP1, AAK1, UBE2V1, PHF7, PRKCSH, RBM5, TXNDC15, RAB2B, MOB3A, PGS1, PEX13, PTER, XKR6, GINS4, HNRNPA1L2, GNE, RINL, SCAI, BORCS8-MEF2B, ZYG11B, RPSA, SETD5, DDX52, CCT4, ZNF639, POLR1E, PSMD3, MAVS, MRPL52, TOP3A, GRK3, ZNF737, ANKH, PDP2, MVP, ZC3H12D, NPRL3, AUH, ZNF714, CTC1, GJC1, HYCC2, APAF1, CCDC124, IRAK4, GNPNAT1, ARFGAP2, CASP8, HM13, GUSB, CFLAR, EIF2A, MYO1C, TRIM56, ZNF562, PPP2R1B, IL12RB1, STEEP1, AHR, XIAP, IQCB1, SFXN2, STK4, FLNB, SLC25A23, TANGO2, HLA-DOA, FAM120AOS, NARF, CTSS, LIMD1, C19orf12, C17orf75, ICE2, MDM4, UBXN7, RNF213, DCTN5, SLC66A1, SEC16A, CD300A, CILK1, PPHLN1, MRI1, CIBAR1, DTD2, SYT11, UGGT1, RSL1D1, DFFA, CALR, EXOSC2, GSR, MTCL2, PURB, ATG14, GFOD2, MACC1, BMPR2, UBXN2A, TNKS, MARCHF2, NFATC2IP, SPN, TMED5, STT3A, C8orf44-SGK3, PUS1, DNAJC24, TRPM7, INPP5B, MCOLN2, TMEM192, NOCT, GM2A, N4BP2L2, RBM8A, MCM3AP, LY75-CD302, LRRC57, OSGEPL1, MPHOSPH8, TMT1A, METTL2A, HSH2D, NPLOC4, MYO9B, VPS29, PSMA8, ENOSF1, APBA3, ACOX1, ZNF765, SLC35E2B, SCARB1, ZNF708, ANKS1B, H2AZ2, RPS9, CAPN15, TRIM66, SERBP1, APOOL, MAP3K5, USP47, RFFL, L2HGDH, OPA3, CTSB, BICD1, SAMHD1, CMC2, NFKBID, VHL, POLR1D, SLC25A3, HADHB, ERAP1, MCUR1, PLCXD1, NOM1, KNL1, PRKX, RPL28, ZNF551, APC2, RBM3, PILRA, ANKRD10, CCAR1, PXMP4, PGPEP1, NICN1, ZC3HAV1, PGAM5, PSMB2, TMEM120B, GATC, POLG2, ORAI2, KCNJ14, ST6GALNAC4, DAP3, CNPY2, DHFR2, CENATAC, GLS, ZNF329, NDE1, SOD2, MMACHC, BBS1, RPA1, APOBEC3F, MRPL30, DMTF1, FAM20B, GTPBP10, HP1BP3, CTSC, FNBP1, SANBR, CHEK1, CCDC125, KIF3A, ZNF841, PRR11, CUL5, KIAA0586, SLC35E1, MRPS16, SNX1, DNAJC21, BRCA2, WIPI1, FCF1, NUP43, RBX1, ZNF655, STAT3, ZBTB1, FOXK1, QPCTL, DHFR, GINS1, ZNF696, SRFBP1, DUSP18, SMARCD2, RAD1, XPOT, THEM4, TGOLN2, GBE1, MEF2A, CYP20A1, CWF19L1, FCHSD2, LNPK, DCAF16, PIK3CD, GIGYF2, GATD1, XRCC2, OSTM1, P2RX5, AURKA, NASP, ZNF276, GPR132, CTH, ZNF587, TRMT10B, C11orf58, ANAPC16, METTL6, ADAM19, SON, ZDHHC20, TMPO, POLR1B, SNRPG, NOL9, ZNF320, SLC25A45, SUMF2, RSRC2, SIGMAR1, RAD51, SPATA24, DHTKD1, SPAG9, AGMAT, RSKR, CDK13, LAT2, CHTOP, RDX, RNF114, ZNF776, CLDN14, CASP10, RPL7L1, SH3BP2, ERCC4, ZNF738, IL21R, METTL2B, ZNF431, SPCS3, CATSPER2, COX18, TMEM165, KLHL27, RHOA, HLA-DQB1, ZNF621, PRXL2A, NAAA, OGFOD3, DMAC2L, SLAMF7, URGCP, POLA2, MFSD11, EEF1AKMT2, IVD, TTF2, FBXL18, RIC8B, PUM2, GTF2I, LMNB1, CBX5, BKGD, EIF2S3, PEX2, RPS8, DDX46, PECR, C1GALT1, MDM2, GSK3A, CCR8, XPNPEP3, CLEC2D, CD70, CCL28, POLH, VPS4A, PKNOX1, EIF3K

Column: nihms543889.nxml--Gene_Symbol
Caption: editing sites clustered in 224 transcripts, each of which had >50 A-to-G editing sites (**Table 1**)  Hyperedited TranscriptsFNBP1SMARCC1GNB1UBE2KUBE2D2MTDHCTDSPL2PIP5K1ACCAR1TAOK1ST3GAL2NSD1XPO1QRICH1LARP4NDE1POGZMYO9BC19orf42FANCA
Genes (20): QRICH1, PIP5K1A, ST3GAL2, UBE2D2, GNB1, NDE1, SMARCC1, UBE2K, MTDH, POGZ, MYO9B, CTDSPL2, TAOK1, NSD1, SMIM7, LARP4, CCAR1, XPO1, FNBP1, FANCA
